Paper: PMC12237325
Gene lists read by software from the paper's tables and supplementary files (Rummagene). Names were converted to human gene symbols, whatever the organism studied; row order is not kept.

Column: medi-104-e43220.nxml-Table_2-Name
Genes (6): CDK4 CREBBP FOS HIF1A MMP9 PTEN
